Paper: PMC6270927
Source: Rummagene, which extracts columns of genes from supplementary tables. Genes are given as human symbols even where the study used another organism, and not in the table's order.

Column: molecules-19-04967.nxml--Genes
Caption: of interest and an internal standard gene. Primer sequences and products are listed in **Table 1**  RT-PCR primers and productsα-SMAFNmPGES-1mPGES-1 (H)EP1EP2EP3EP4β-actin
Genes (5): PTGER4 FN1 PTGES PTGER3 PTGER1
